Paper: PMC11729321
Gene lists read by software from the paper's tables and supplementary files (Rummagene). Names were converted to human gene symbols, whatever the organism studied; row order is not kept.

Column: crt-2024-408_S2_Table.xlsx-S2_Table-Unnamed_6
Genes (41): PTGES3L-AARSD1, CDK2, H2AC15, MYO15B, ZCCHC3, PMEL, RUNDC1, WBP1, HSPA1B, FBXO43, BATF2, SPAG1, H2BC15, POLR2K, ARL2, PROCA1, VAMP8, CALR, HYAL3, VAMP5, F11R, PTGES3L, CXXC1, C20orf96, GANAB, ZNF487, MT1M, MT1E, RTN2, INO80B, SHARPIN, MOGS, GPR137, MT1A, MRI1, UQCC3, PPM1N, INTS5, MAF1, LBHD1, NAA80

Column: crt-2024-408_S2_Table.xlsx-S2_Table-Unnamed_14
Genes (22): ARHGEF18, NRARP, PCBD2, LOC105378947, PPFIA1, EXD3, SAXO5, ZNG1F, CATSPER3, FAM20C, LINGO1, CTTN, MYO7A, OR4F16, RIN2, ICA1, GET4, PEX11G, ADAP1, PTPRN2, SUN1, TXNDC15

Column: crt-2024-408_S2_Table.xlsx-S2_Table-Unnamed_22
Genes (19): SCGB1C1, PTPRN2, TUBB8, WASHC1, OR2T1, RABL2A, SYT2, PARD6G, LOC105378947, OR2T6, SCGB1C2, COL23A1, ANHX, MZF1, TUBB8B, APBA2, ZNG1F, CIMAP1A, RFLNA

Column: crt-2024-408_S2_Table.xlsx-S2_Table-Unnamed_30
Genes (25): TRMT112, AP1G1, DND1, KIF2C, SEMA4B, LOC105378947, FMC1, DNAH12, GRAMD1A, MCRS1, PDE12, PTPRN2, PRDX5, PAIP2, TMEM101, WDR55, PYY, COPS4, TAF12, ESRRA, FMC1-LUC7L2, COL23A1, LUC7L2, NAGS, TTI2
